Gene lists read by software from the paper's tables and supplementary files (Rummagene). Names were converted to human gene symbols, whatever the organism studied; row order is not kept.

Genes (10): APC, ATM, BAP1, BARD1, BMPR1A, BRCA1, BRCA2, BRIP1, BUB1B, CDC73
Column: CAS-113-1821-s001.docx-1-Table_S2_Truncating_variants_of_genes_already_implicated_in_pathogenesis_of_pancreatic_cancer
Caption: and identified 668 patients with IPMN and 242 patients with non–IPMN‐associated pancreatic cancer (Figure **S1**)  Supplementary Material  Click here for additional data file

Genes (10): CDH1, CDK4, CDKN1B, CDKN2A, CHEK2, DICER1, DNMT3A, EPCAM, ERCC4, ESCO2
Column: CAS-113-1821-s001.docx-1-Table_S2_Truncating_variants_of_genes_already_implicated_in_pathogenesis_of_pancreatic_cancer_1
Caption: and identified 668 patients with IPMN and 242 patients with non–IPMN‐associated pancreatic cancer (Figure **S1**)  Supplementary Material  Click here for additional data file

Genes (10): FAN1, FAT1, FAT4, FH, FLCN, HOXB13, KIT, MAX, MEN1, MET
Column: CAS-113-1821-s001.docx-1-Table_S2_Truncating_variants_of_genes_already_implicated_in_pathogenesis_of_pancreatic_cancer_2
Caption: and identified 668 patients with IPMN and 242 patients with non–IPMN‐associated pancreatic cancer (Figure **S1**)  Supplementary Material  Click here for additional data file

Genes (10): MLH1, MSH2, MSH4, MSH6, MUTYH, NBN, NEK1, NF1, NF2, NTHL1
Column: CAS-113-1821-s001.docx-1-Table_S2_Truncating_variants_of_genes_already_implicated_in_pathogenesis_of_pancreatic_cancer_3
Caption: and identified 668 patients with IPMN and 242 patients with non–IPMN‐associated pancreatic cancer (Figure **S1**)  Supplementary Material  Click here for additional data file

Genes (10): PALB2, PMS2, POLD1, POLE, POLN, POLQ, PTCH1, PTEN, RAD51C, RAD51D
Column: CAS-113-1821-s001.docx-1-Table_S2_Truncating_variants_of_genes_already_implicated_in_pathogenesis_of_pancreatic_cancer_4
Caption: and identified 668 patients with IPMN and 242 patients with non–IPMN‐associated pancreatic cancer (Figure **S1**)  Supplementary Material  Click here for additional data file

Genes (10): RAD54L, RB1, RET, RHNO1, SDHA, SDHB, SDHC, SDHD, SMAD4, SMARCA4
Column: CAS-113-1821-s001.docx-1-Table_S2_Truncating_variants_of_genes_already_implicated_in_pathogenesis_of_pancreatic_cancer_5
Caption: and identified 668 patients with IPMN and 242 patients with non–IPMN‐associated pancreatic cancer (Figure **S1**)  Supplementary Material  Click here for additional data file

Genes (9): SMARCB1, STK11, SUFU, TMEM127, TP53, TSC1, TSC2, VHL, WT1
Column: CAS-113-1821-s001.docx-1-Table_S2_Truncating_variants_of_genes_already_implicated_in_pathogenesis_of_pancreatic_cancer_6
Caption: and identified 668 patients with IPMN and 242 patients with non–IPMN‐associated pancreatic cancer (Figure **S1**)  Supplementary Material  Click here for additional data file

Paper: PMC9128188
